Paper: PMC12669141
Source: Rummagene, which extracts columns of genes from supplementary tables. Genes are given as human symbols even where the study used another organism, and not in the table's order.

Column: fphar-16-1661759.nxml-TABLE_1-Ensembl_gene_ID
Genes (7): ACP5 B2M CSF1 IL1B IL6 TNFRSF11B TNFSF11
